Paper: PMC8051072
Gene lists read by software from the paper's tables and supplementary files (Rummagene). Names were converted to human gene symbols, whatever the organism studied; row order is not kept.

Column: 13046_2021_1934_MOESM1_ESM.docx-3-Unnamed_0
Caption: Center (National Infrastructure of Cell Line Resource, NSTI) and cultured in DMEM or RPMI **1**  Additional file 1: Figure S1. Sec62 is involved in maintaining the stemness of CRC cells. a, Scatter plots of mRNA level of Sec62 versus mRNA levels of CD44, CD133, EPCAM, ITGB1, and BMI1 in colon adenocarcinoma from TCGA dataset were plotted. b, The control cells or Sec62 depleted cells were seeded in unattached 96-well plates and cultured for 7 day. The percentage of wells with spheres was evaluated and calculated with limiting dilution analysis (LDA) to determine the sphere-initiating cell frequency. Frequency and probability estimates were computed using the ELDA software. ***, P < 0.001. c, Sec62-overexpressed clones and the vector transcfected control cells were generated from DLD1 or HT29 cells. The protein levels of Sec62 in the stable clones were examined by Western blot. d, Western blot was performed as indicated using mice xenografts in Fig. 2g. Figure S2. Sec62 interacts with β-catenin. a, The amino acid sequences of Sec62 BCBL motif from different species were aligned. The critical conserved site of Sec62 is indicated by the red box. b, DA mutant lacking BCBL motif. Figure S3. Sec62 inhibits the APC-β-catenin interaction. a, DLD1 or HT29 cells were transfected as indicated. Then, cells were harvested and total proteins were subjected to Western blot using the indicated antibodies. b, RKO cells were transfected with the indicated plasmids. Co-immunoprecipitation assay was performed with anti-Flag antibody and the indicated proteins were evaluated by Western blot. c, DLD1 cells were transfected with the indicated plasmids. Co-immunoprecipitation assay was performed with anti-β-catenin antibody and the indicated proteins were evaluated by Western blot. Figure S4. Sec62 maintains the stemness of CRC by activating β-catenin signaling. a, Western blot analysis of Sec62, β-catenin, CD44 and c-Myc expression in 16 individual paired CRC tissues. b, Western blot was performed as indicated using mice xenografts in Fig. 7g. The relative CD44 or c-Myc protein levels were summarized (right). Supplemental Table S1. Reagents and antibodies. Supplemental Table S2. Correlation of Sec62 expression with clinicopathologic status in 102 cases of patients with colorectal cancer. Supplemental Table S3. shRNA sequence. Supplemental Table S4. Primer used for RT-qPCR
Genes (15): PROM1 PCDHGA4 ZNF563 GAPDH CD44 MYC FLCN SPEF2 SEC62 LGR5 CTNNB1 AXIN2 SEC16B IGF2BP1 METTL3
